Paper: PMC11233024
Source: Rummagene, which extracts columns of genes from supplementary tables. Genes are given as human symbols even where the study used another organism, and not in the table's order.

Column: pgen.1011339.s009.xlsx-Sheet1-Unnamed_3
Genes (93): ABHD16A AMZ1 ATF1 BTN1A1 BTN2A1 BTN3A2 C6orf15 C6orf47 CAPRIN2 CARMIL1 CBFA2T3 CCHCR1 CDC6 CDT1 CERS5 CIB3 CPNE3 CTU2 CTXN3 DDR1 DIP2B DNAAF10 DNAH10 DUSP8 EGFL8 FAM186A GJD3 GNA12 GNL1 GPSM3 H1-1 H1-5 H1-6 H2AC16 H2AC6 H2BC13 H2BC7 H3C3 H4C3 HDAC7 HFE HLA-DRA HLA-F HLA-G IER3 KCNJ2 KLF2 MICA MICB MOG MSL1 MUC21 MUC22 MUCL3 NFATC2 NOTCH4 OR12D2 OR12D3 OR2B2 PABPN1L PGBD1 PIEZO1 POLR2A POU5F1 PPP1R18 PRRC2A PSORS1C2 RAPGEF3 REST RNF5 SCAND3 SERPIND1 SHANK3 SLC17A2 SLC17A4 TBC1D19 TCF19 TMPRSS12 TNXB TOP2A TRIM10 TRIM27 TRIM31 TRIM38 TSBP1 TUBAL3 UBD UBE2H VWA7 ZBTB4 ZKSCAN8 ZNF512B ZSCAN12

Column: pgen.1011339.s010.xlsx-Sheet1-Unnamed_5
Genes (26): ATF1 CAPRIN2 CBFA2T3 CCHCR1 CDT1 CIB3 CTXN3 DUSP8 HDAC7 KCNJ2 KLF2 MSL1 NFATC2 PGBD1 PIEZO1 RAPGEF3 REST RNF5 SHANK3 SLC17A2 TRIM10 TRIM31 TUBAL3 UBE2H ZBTB4 ZNF512B

Column: pgen.1011339.s010.xlsx-Sheet1-Unnamed_8; pgen.1011339.s025.xlsx-Sheet1-Unnamed_2
Genes (33): ABHD16A ATF1 CAPRIN2 CBFA2T3 CCHCR1 CDT1 CIB3 CPNE3 CTXN3 DNAH10 DUSP8 GNA12 H2AC6 HDAC7 KCNJ2 KLF2 MSL1 NFATC2 PGBD1 PIEZO1 RAPGEF3 REST RNF5 SERPIND1 SHANK3 SLC17A2 TBC1D19 TRIM10 TRIM31 TUBAL3 UBE2H ZBTB4 ZNF512B

Column: pgen.1011339.s019.xlsx-sex_clump-Unnamed_5
Genes (21): ABHD16A ARHGEF26 ATF1 BTN1A1 CCHCR1 CDT1 CPNE3 H1-5 H2AC6 HDAC7 KCNJ2 PIEZO1 REST RNF5 SHANK3 SLC17A2 TBC1D19 TRIM10 TRIM27 TRIM31 UBE2H

Column: pgen.1011339.s023.xlsx-Sheet1-S17_Table_GTEx_tissue_expression_of_VV-associated_genes; pgen.1011339.s023.xlsx-Sheet1-Unnamed_1
Genes (35): ABHD16A ATF1 CAPRIN2 CBFA2T3 CCHCR1 CDT1 CIB3 CPNE3 CTXN3 DNAH10 DUSP8 ECE1 FBLN7 GNA12 HDAC7 KCNJ2 KLF2 MSL1 NFATC2 PGBD1 PIEZO1 PNO1 RAPGEF3 REST RNF5 SERPIND1 SHANK3 SLC17A2 TBC1D19 TRIM10 TRIM31 TUBAL3 UBE2H ZBTB4 ZNF512B
